Source: Rummagene, which extracts columns of genes from supplementary tables. Genes are given as human symbols even where the study used another organism, and not in the table's order.

Genes (16): APC, BMPR1A, BRCA1, COL3A1, MEN1, NF2, OTC, PTEN, RB1, RET, RYR1, RYR2, STK11, TP53, VHL, WT1
Column: 12887_2020_2070_MOESM1_ESM.docx-0-Supplementary_Table_1_Conditions_Associated_Genes_and_Typical_Onset_1
Caption: reducing interventions begin in childhood — all other ACMG SF v2.0 genes (Additional File **1**)  Additional file 1. Conditions, Associated Genes, and Typical Onset

Genes (16): APC, BMPR1A, BRCA1, CACNA1S, COL3A1, MEN1, NF2, OTC, PTEN, RB1, RET, RYR2, STK11, TP53, VHL, WT1
Column: 12887_2020_2070_MOESM1_ESM.docx-0-Supplementary_Table_1_Conditions_Associated_Genes_and_Typical_Onset_2; 12887_2020_2070_MOESM1_ESM.docx-0-Supplementary_Table_1_Conditions_Associated_Genes_and_Typical_Onset_3
Caption: reducing interventions begin in childhood — all other ACMG SF v2.0 genes (Additional File **1**)  Additional file 1. Conditions, Associated Genes, and Typical Onset

Genes (16): APC, BRCA2, CACNA1S, COL3A1, MEN1, NF2, OTC, PTEN, RB1, RET, RYR2, SMAD4, STK11, TP53, VHL, WT1
Column: 12887_2020_2070_MOESM1_ESM.docx-0-Supplementary_Table_1_Conditions_Associated_Genes_and_Typical_Onset_4
Caption: reducing interventions begin in childhood — all other ACMG SF v2.0 genes (Additional File **1**)  Additional file 1. Conditions, Associated Genes, and Typical Onset

Genes (18): APC, BRCA2, CACNA1S, COL3A1, MEN1, NF2, OTC, PCSK9, PTEN, RB1, RET, RYR2, SCN5A, SMAD4, STK11, TP53, VHL, WT1
Column: 12887_2020_2070_MOESM1_ESM.docx-0-Supplementary_Table_1_Conditions_Associated_Genes_and_Typical_Onset_5
Caption: reducing interventions begin in childhood — all other ACMG SF v2.0 genes (Additional File **1**)  Additional file 1. Conditions, Associated Genes, and Typical Onset

Paper: PMC7227212
